Paper: PMC11520772
Source: Rummagene, which extracts columns of genes from supplementary tables. Genes are given as human symbols even where the study used another organism, and not in the table's order.

Column: 12933_2024_2481_MOESM4_ESM.docx-1-Genes
Genes (17): AKT1, GAPDH, HMOX1, HSPA5, ICAM1, IL6, MAFA, NOS3, NPPA, NPPB, NQO1, SLC2A1, SLC2A2, SLC5A2, SLC9A1, UCP2, VCAM1
